Gene lists read by software from the paper's tables and supplementary files (Rummagene). Names were converted to human gene symbols, whatever the organism studied; row order is not kept.

Genes (44): ARID1A ATM BRAF BTG1 CCND1 CREBBP CYLD DIS3 DTX1 EGR1 EP300 H1-3 H1-4 IDH1 IGLL5 IRF4 KLHL6 KMT2B KMT2C KRAS LTB MAF MAML2 MAN2C1 NCOR1 NF1 NFKB2 NRAS PIK3CA PIM1 PRKD2 PTPN11 RPL10 RPRD1B SAMHD1 SETD2 SF3B1 SP140 TET2 TP53 TRAF2 TRAF3 UBR5 ZNF292
Column: can-26-1082_table_s11_suppst11.xlsx-Univariate_CoxPH-Unnamed_7; can-26-1082_table_s11_suppst11.xlsx-Univariate_CoxPH-Unnamed_14

Genes (56): ACTG1 ARID1A ARID2 ATM ATRX BCL7A BHLHE41 BRAF BTG1 CCND1 CDKN1B CDKN2C CREBBP CYLD DIS3 DNMT3A DTX1 DUSP2 EGR1 EP300 FGFR3 H1-3 H1-4 H2BC12 HUWE1 IGLL5 IRF4 KDM5C KDM6A KLHL6 KMT2B KMT2C KRAS LTB MAML2 NCOR1 NF1 NFKB2 NRAS POT1 PRDM1 PRKD2 PTPN11 RASA2 RB1 RFTN1 RPL10 SAMHD1 SETD2 SP140 TET2 TP53 TRAF2 TRAF3 UBR5 ZNF292
Column: can-26-1082_table_s11_suppst11.xlsx-Univariate_CoxPH-Unnamed_21

Genes (47): ARID1A ARID2 ATM BCL7A BRAF CCND1 CREBBP CYLD DIS3 DTX1 EP300 FGFR3 H1-4 HUWE1 IDH1 IGLL5 IRF4 KLHL6 KMT2B KMT2C KRAS MAML2 MAN2C1 NCOR1 NF1 NFKBIA NRAS PIK3CA PIM1 POT1 PRDM1 PRKD2 PTPN11 RASA2 RB1 RPL5 SAMHD1 SETD2 SF3B1 SP140 TET2 TGDS TP53 TRAF2 TRAF3 UBR5 ZNF292
Column: can-26-1082_table_s11_suppst11.xlsx-Univariate_CoxPH-Unnamed_28

Genes (71): ABCF1 ACTG1 ARID1A ARID2 ATM ATRX BCL7A BHLHE41 BRAF BTG1 CCND1 CDKN1B CDKN2C CREBBP CYLD DIS3 DNMT3A DTX1 DUSP2 EGR1 EP300 FGFR3 FUBP1 H1-3 H1-4 H1-5 H2BC12 HUWE1 IDH1 IDH2 IGLL5 IRF4 KDM5C KDM6A KLHL6 KMT2B KMT2C KRAS LTB MAF MAML2 MAN2C1 NCOR1 NF1 NFKB2 NFKBIA NRAS PIK3CA PIM1 POT1 PRDM1 PRKD2 PTPN11 RASA2 RB1 RFTN1 RPL10 RPL5 RPRD1B SAMHD1 SETD2 SF3B1 SP140 TET2 TGDS TP53 TRAF2 TRAF3 UBR5 XBP1 ZNF292
Column: can-26-1082_table_s11_suppst11.xlsx-Univariate_CoxPH-Unnamed_35

Genes (139): AHR ARID5A ARID5B ARX ATF3 ATF4 ATF6 ATOH8 BACH1 BCL6 BHLHE41 BMAL2 CDC5L CEBPA CEBPB CEBPD CEBPZ CIC CTCF DDIT3 DUXA EBF1 ELF1 ELF2 ELK3 ESRRA ETS2 ETV1 ETV4 FOS FOSB FOSL1 FOSL2 FOXA1 FOXD4L3 FOXJ2 FOXJ3 FOXM1 FOXO3 FOXP2 GABPA GLIS3 HHEX HIF1A HIVEP1 HLX HMG20B HOMEZ HOXD3 HOXD4 ID1 ID2 IRF1 IRF2 IRF8 IRF9 JUND KLF10 KLF13 KLF15 KLF3 KLF4 KLF6 LIN54 LMO2 MAF MAFA MAFB MAFF MAFK MECP2 MEF2A MEF2B MEF2C MEOX2 MESP1 MGA MITF MIXL1 MLXIP MYC NFIA NFIL3 NFKB1 NFKB2 NFYB NPAS3 NR1D1 NR1H3 NR1I3 NR2C1 NR4A1 OSR2 OTX1 PAX5 POU2F1 POU3F1 PPARA RARA RELA RELB RFX3 RFX7 RUNX1 RXRA SMARCC2 SNAI1 SPI1 SPZ1 SREBF1 SRF STAT1 STAT6 TCF3 TCF4 TEAD1 TET1 TFDP1 TFEC TGIF1 TGIF2 TGIF2LX TOPORS VENTX XBP1 YBX1 YY1 ZBTB1 ZBTB7A ZBTB7B ZFHX2 ZFHX3 ZHX1 ZKSCAN1 ZNF143 ZNF35 ZNF410 ZNF652 ZNF784
Column: can-26-1082_table_s13_suppst13.xlsx-Sheet1-Table_S13_Correlation_between_transcription_factor_expression_and_chromatin_accessibility_of_target_genes

Genes (211): AANAT ADAMTSL4 AK1 AKR1D1 ALKBH4 ANKDD1A ANXA6 APOBEC3A APOBEC3B APOBEC3C APOBEC3D APOBEC3F APOBEC3G ARAP1 ARF1 ARF6 ASCC1 ASPRV1 ATG16L2 ATP6AP1 ATP6V1E2 BAD BCL2L1 BMF BTG2 BUB1B C10orf105 C1QTNF6 C1orf35 CASP10 CATSPERZ CCDC117 CCDC69 CCDC88B CCDC88C CCNE2 CD300LF CD48 CDK9 CFLAR CHD2 CHEK2 CHIT1 CHST15 CIC CIMAP1B COL8A2 CPLX3 CREB3L2 CRIPT CSK CXXC5 CYP1A1 CYTH1 CYTH4 DDIT4 DEDD2 DNAJB12 DNAJC4 DNASE1L1 DPM2 DUSP22 DUX4 EAPP EHBP1L1 ELL2 EMD ENDOU ENG EPHX2 EPPK1 ERF ERN1 ESRRA FAM174B FAM50A FAM89B FBXW7 FERMT3 FKBP2 FLI1 FLNA FNDC3B FPGS FRG2B GDI1 GJC2 GLRX GM2A GNG7 GPR137 GPR68 GRINA GSK3A GUK1 GYPC HDAC7 HSCB HSD17B4 HYCC2 IBA57 ICAM2 IKZF1 IL2RB INPP4A IRF1 IRF4 KCNK4 KCNK7 KLF2 KLHDC7B KLHL6 LMAN1L LMF2 LOC114841035 LRWD1 LTBP3 LY9 MACROD1 MAP7D1 MCL1 MEF2D MEGF8 MIDEAS MRPL55 MRPS28 MZB1 NAT9 NEMF NHERF1 NPIPB3 NUAK2 NUDT22 ORAI2 PCBP1 PCNX3 PIF1 PIP5KL1 PLCB3 PLEC PLEKHO2 PLXNA3 PNMA1 POLR2J PPP1R14B PRCD PRDX5 PRKCD PRKRIP1 PROB1 PRR19 PSD2 PTK2B PTMA PTRH1 RAC2 RAD50 RAPGEF3 RASA2 RBPMS2 RFT1 RHBDF2 RHOQ RPAP3 RPL10 RPS6KA4 RTP1 SBF1 SCO2 SELPLG SH2D3C SIPA1 SLAMF1 SLAMF7 SLC23A1 SLC38A12 SLC48A1 SPATA24 SPATC1 SPDYE6 SRP14 SSTR3 ST6GALNAC4 ST6GALNAC6 STARD10 STIP1 STMN4 TAFAZZIN TENT5C TEX28 THRAP3 TMEM119 TMEM145 TNFAIP8 TNIP1 TOR2A TP53INP1 TPX2 TRAPPC3 TRIM35 TRMT112 TRPT1 TYMP UBE2O VEGFB VOPP1 VPS37B VSIR XBP1 ZNRD2 ZNRF3
Column: can-26-1082_table_s18_suppst18.xlsx-Sheet1-Table_S18_Super-enhancer-associated_genes_conserved_across_all_NDMM_and_LRMM_samples_with_CUT_Tag_data_available

Paper: PMC13575565
